Paper: PMC10994244 (part 4 of 6)
Gene lists read by software from the paper's tables and supplementary files (Rummagene). Names were converted to human gene symbols, whatever the organism studied; row order is not kept.

Column: MOL2-18-866-s001.xlsx-MPM57-Symbol
Genes (1199): AASS, ABAT, ABCA1, ABCA7, ABCC5, ABHD4, ABHD6, ABI3BP, ACHE, ACKR3, ACOX1, ACSS1, ADAM12, ADAM23, ADAMTS12, ADAMTS14, ADAMTSL4, ADCY3, ADCY5, ADCYAP1, ADD2, ADGRB2, ADGRE5, ADORA2B, ADSL, AGFG2, AGPAT5, AGRN, AHNAK2, AIF1L, AK4, AKAP12, AKAP13, AKIP1, ALAS1, ALDH1B1, ALDH4A1, ALPK2, ALX4, ALYREF, AMOTL1, ANGPTL7, ANK2, ANKRD1, ANKRD29, ANLN, ANO1, ANP32E, ANTXR1, ANXA8, AP1M2, AP1S3, AP3M2, APAF1, APBA1, APH1B, APOBEC3B, APOL1, ARHGAP11A, ARHGAP11B, ARHGAP18, ARHGAP19, ARHGAP28, ARHGAP33, ARHGDIB, ARHGDIG, ARHGEF26, ARL4A, ARL4C, ARL4D, ARL6IP1, ARL6IP5, ARL6IP6, ARMC9, ARMCX3, ARRDC4, ARSA, ARSG, ASAH1, ASF1B, ASPM, ASPNAT, ASRGL1, ATAD2, ATAD3B, ATAD5, ATF3, ATF5, ATOSB, ATP1A2, ATP6V0A1, ATP6V0E1, ATP6V1A, ATP6V1E1, ATP8A2, ATP8B3, ATP9A, AURKA, AURKB, B3GAT3, B3GNT2, BAMBI, BARD1, BDKRB1, BEST1, BHLHE41, BIRC5, BLM, BMPER, BOLA1, BORA, BPGM, BRCA1, BRCA2, BRIP1, BRWD3, BUB1, BUB1B, C1QL1, C1QTNF1, C1S, C2CD5, C4BPB, CA8, CADM3, CALD1, CAMK4, CAMSAP3, CAPN15, CAT, CAVIN2, CAVIN3, CBR3, CCBE1, CCDC74A, CCDC88A, CCHCR1, CCN1, CCNA1, CCNA2, CCNB1, CCNB2, CCND1, CCND2, CCNE2, CCNF, CCP110, CD109, CD302, CD59, CD70, CDC20, CDC25A, CDC25C, CDC42EP4, CDC42EP5, CDC45, CDC6, CDCA2, CDCA3, CDCA4, CDCA5, CDCA7, CDCA8, CDH6, CDK1, CDK15, CDK18, CDK2, CDK6, CDKN2C, CDKN3, CDT1, CELSR3, CENPA, CENPE, CENPF, CENPH, CENPI, CENPK, CENPM, CENPN, CENPU, CENPW, CEP152, CEP295NL, CEP55, CEP57, CEP57L1, CEP70, CEP85, CFB, CGAS, CGNL1, CHAF1A, CHAF1B, CHEK1, CHPF, CHRDL1, CHST15, CILK1, CIP2A, CIT, CITED2, CKAP2, CKAP2L, CKS1B, CLCN3, CLCN4, CLDN1, CLEC11A, CLN8, CLSPN, CMC2, CMKLR2, CNNM3, CNOT9, CNTLN, CNTRL, CNTROB, COCH, COL16A1, COL18A1, COL22A1, COL4A2, COL4A3, COL4A4, COL6A1, COL6A2, COL8A1, COPZ2, CPA4, CPEB4, CPLX1, CPNE5, CPNE7, CPXM2, CREB3L1, CREB3L2, CREG1, CRYAB, CSPG4, CTDSPL2, CTSB, CTSF, CTSK, CTXN1, CXCL14, CYB5R1, CYLD, CYP1B1, CYP2U1, CYRIA, DBF4, DBF4B, DBNDD2, DCHS1, DCTN1, DDB2, DDIAS, DDX11, DDX39A, DDX46, DEK, DENND4B, DEPDC1, DEPDC1B, DHFR, DIAPH3, DIO2, DIXDC1, DKK1, DKK3, DLG3, DLGAP5, DNA2, DNAH5, DNAJB4, DNAJB9, DNASE1L1, DNASE2, DNER, DNMT1, DOCK11, DOT1L, DPP4, DSEL, DSP, DTL, DTYMK, DUS3L, DUSP10, DYNC1I1, DYNC2I2, DYNLL2, DYSF, E2F1, E2F2, E2F7, E2F8, ECT2, EEF1A2, EEIG1, EEIG2, EGR1, EHD4, EIF4EBP2, ELFN1, ELOVL2, EMILIN2, EMP2, ENDOD1, ENOSF1, ENPP5, ENTPD7, EPAS1, EPB41L5, EPHA4, ERCC6L, ESCO2, ESPL1, ETHE1, EVA1A, EVC, EVI2B, EVI5L, EXO1, EXOSC2, EXOSC9, EXPH5, EZH2, F3, FADS1, FADS2, FAM110A, FAM111B, FAM171B, FAM216A, FAM219B, FANCA, FANCB, FANCD2, FANCD2OS, FANCE, FANCG, FANCI, FANCL, FAP, FAT3, FBL, FBLN1, FBLN5, FBLN7, FBXO2, FBXO5, FCSK, FGF14, FGFR2, FH, FHL2, FHOD3, FICD, FIZ1, FKBP5, FKBP9, FLYWCH1, FOLR3, FOS, FOSB, FOSL1, FOXM1, FOXN3, FRMPD4, FSD1, FTH1, FUCA1, FUS, FZD2, GAA, GABARAPL1, GABRQ, GADD45A, GADD45B, GALNS, GALNT12, GAN, GAS2L3, GAS7, GASK1B, GATA2, GDPD5, GEMIN5, GINS1, GINS2, GINS4, GJA1, GJA5, GJC1, GLI2, GLI3, GLMP, GLRX, GLUL, GM2A, GMNN, GNPTAB, GNPTG, GNS, GOLPH3L, GOT1, GPC1, GPR137B, GPR155, GPR161, GPR176, GPR39, GPX3, GREB1, GRK6, GRN, GSTO1, GSTO2, GTSE1, GUSB, GXYLT2, H1-0, H1-10, H1-2, H1-3, H1-4, H1-5, H2AC11, H2AC12, H2AC13, H2AC15, H2AC16, H2AC17, H2AC20, H2AC21, H2AC4, H2AC7, H2AC8, H2AX, H2AZ1, H2AZ2, H2BC11, H2BC13, H2BC15, H2BC17, H2BC18, H2BC21, H2BC3, H2BC5, H2BC9, H3C1, H3C10, H3C11, H3C12, H3C13, H3C2, H3C3, H3C4, H3C7, H4C1, H4C13, H4C2, H4C3, H4C4, H4C5, H4C6, H4C8, HASPIN, HAUS8, HCFC1R1, HCN2, HDGF, HEBP1, HELLS, HHIPL1, HIP1, HIPK2, HJURP, HKDC1, HMBS, HMGB1, HMGB2, HMGCL, HMGN2, HMMR, HNRNPA1, HNRNPA2B1, HNRNPH1, HNRNPR, HPRT1, HPS1, HRK, HSD17B2, HSD3B1, HSP90B1, HSPA4L, HSPG2, HTR2B, HYI, HYLS1, ICAM1, ID1, IDS, IER5, IFITM2, IFT80, IGDCC4, IGFBP4, IGFBP7, IL1R1, IL32, IL4R, IL7R, ILF3, INCENP, ING1, INHBA, INSIG1, IQGAP3, IRF7, ISM2, ITFG2, ITGA7, ITGB3, ITGBL1, ITIH5, ITM2B, ITPKB, ITPR1, JAZF1, JCAD, JPH1, KCND1, KCNQ5, KCP, KCTD13, KCTD3, KCTD4, KHDRBS3, KHNYN, KIAA0319, KIAA0513, KIAA1217, KIF11, KIF14, KIF15, KIF18A, KIF18B, KIF1A, KIF20A, KIF20B, KIF22, KIF23, KIF26A, KIF2C, KIF4A, KIFC1, KLF2, KLHL23, KLHL4, KNDC1, KNL1, KNSTRN, KNTC1, KPNA2, KRT80, KRT81, KRTAP2-3, L1CAM, LAMA3, LAMA4, LAMC2, LAYN, LBR, LCORL, LDAF1, LDLRAD2, LDLRAP1, LEPROT, LGMN, LHFPL2, LHFPL6, LIF, LIG1, LLGL2, LMBRD2, LMNB1, LMNB2, LONRF2, LRIG1, LRP1, LRRC32, LRRC45, LRRC8C, LRRCC1, LRRN4CL, LTO1, LY96, LYPD1, LYPD6, LZTS1, LZTS3, MAD2L1, MAL2, MAMDC2, MAN1C1, MAN2B1, MAN2B2, MANBA, MAP1LC3A, MAP2, MAP3K6, MAP3K9, MAPK8IP2, MARCKS, MASTL, MATCAP2, MATN3, MAZ, MBOAT1, MC1R, MCAM, MCC, MCM10, MCM3, MCM5, MCM7, MCM8, MCOLN1, MDC1, MDGA1, MEF2C, MEGF6, MEGF9, MELK, MELTF, METTL8, MFAP5, MFGE8, MFSD1, MIS18A, MIS18BP1, MKI67, MKX, MLKL, MLPH, MMP14, MMP15, MMP24, MORN4, MOXD1, MPC2, MPHOSPH9, MPI, MPZL3, MRC2, MSH5, MST1, MT-CO3, MTCL2, MTFR2, MTSS1, MUC3A, MUTYH, MXRA8, MYBL2, MYEF2, MYH14, MYH3, MYO1B, MYO1D, MYO3A, MYO5B, MYORG, MZT1, N4BP2, NACC2, NAGPA, NALF1, NASP, NAV1, NBL1, NCAPD2, NCAPG, NCAPG2, NCAPH, NCAPH2, NCDN, NDC1, NDC80, NDE1, NDRG4, NDST1, NEDD4L, NEIL3, NEK2, NEMP1, NEMP2, NET1, NEU1, NEURL1B, NFASC, NFE2L1, NGEF, NHSL2, NIPAL2, NIPAL3, NLGN1, NMB, NMU, NOP53, NOTCH1, NOTCH3, NPAS1, NPB, NPC2, NPPB, NPTXR, NR4A1, NRAS, NRCAM, NRM, NRP2, NSD2, NT5C, NT5DC4, NTM, NUCKS1, NUDCD1, NUDCD2, NUF2, NUP210, NUSAP1, NXPH4, NYNRIN, OAS1, OAS2, OAS3, OGA, OIP5, OPTN, OR2I1, ORC1, ORC6, OSMR, OSR1, OSTM1, P2RX5, P3H2, PABIR2, PADI1, PADI2, PAFAH1B3, PAGR1, PAICS, PALM2AKAP2, PAN2, PANX2, PAPPA2, PARPBP, PASK, PATZ1, PBK, PCIF1, PCLAF, PCNA, PCSK1N, PCSK6, PCSK7, PDE11A, PDE3B, PDE4DIP, PDGFC, PDS5B, PDZD2, PDZK1IP1, PEA15, PEAK1, PEDS1, PEG10, PER1, PERP, PFKFB2, PGAP6, PGM5, PHF19, PHGDH, PIDD1, PIEZO1, PIF1, PIGF, PIGZ, PIK3C2B, PIK3IP1, PIK3R2, PIK3R3, PILRB, PIMREG, PIP4K2C, PIP5K1C, PKD1, PKD1L2, PKMYT1, PKN3, PLA2G12A, PLA2G15, PLA2G4C, PLA2R1, PLAAT3, PLAU, PLBD2, PLD3, PLD4, PLEKHM1, PLK1, PLK4, PLOD1, PLP2, PLSCR1, PLXDC2, PLXNA2, PLXND1, PM20D2, PMEL, PMEPA1, PMP22, POC1A, POGLUT3, POLA1, POLD1, POLE, POLQ, PPDPF, PPIP5K2, PPM1K, PPP1R26, PPP1R35, PPP1R3C, PPP2R5B, PRC1, PRDM8, PRDX6, PRICKLE2, PRIM1, PRKAB2, PRKACB, PRNP, PRPF38A, PRR11, PRSS23, PRUNE2, PSAP, PSG1, PSG9, PSIP1, PSKH1, PSMB9, PSMG4, PSRC1, PTCHD4, PTGER3, PTMA, PTPN1, PTPN18, PTTG1, PUS10, PYGL, QPRT, RAB11FIP5, RAB27B, RAB31, RAB40B, RAB6B, RAB8B, RABGAP1L, RACGAP1, RAD51, RAD51AP1, RAD54B, RAD54L, RAP1GAP, RAPGEF3, RASSF1, RASSF2, RBM14, RBM47, RBMX, RCAN2, RCC1, RCCD1, RDH13, RECK, RECQL4, REEP4, RESF1, REXO5, RFC2, RFC3, RFWD3, RGS11, RGS3, RHOD, RHOQ, RIMS1, RIN1, RMI1, RNASEH2A, RNF141, RNF144A, RNF26, RNFT2, RORA, RPL22L1, RRAS, RRAS2, RRM1, RRM2, RSAD2, RTEL1, RTKN2, RTL5, RTN2, RTN4, RUVBL2, S1PR2, SAA1, SAC3D1, SACK1D, SALL3, SAMD11, SAMD14, SAMD5, SAPCD2, SAT1, SCARA3, SCARB1, SCRN3, SCX, SDC3, SEC22B, SEH1L, SELENOW, SELPLG, SEMA7A, SENP1, SERAC1, SERINC4, SERINC5, SERPINE1, SERPINE2, SERPING1, SESN3, SFMBT1, SFN, SFPQ, SFXN2, SGMS2, SGO1, SGO2, SGSH, SH3PXD2B, SHC2, SHC3, SHCBP1, SHISAL1, SIVA1, SKA1, SKA2, SKA3, SLC16A4, SLC16A7, SLC17A5, SLC1A1, SLC1A3, SLC22A23, SLC22A5, SLC25A20, SLC25A23, SLC27A1, SLC27A2, SLC2A3, SLC30A1, SLC30A3, SLC33A1, SLC35C1, SLC35F2, SLC36A1, SLC37A3, SLC37A4, SLC38A7, SLC39A11, SLC3A1, SLC43A2, SLC43A3, SLC67A1, SLC6A17, SLC7A2, SLC9A7, SLCO2B1, SLCO3A1, SLFN11, SLFN13, SLIT3, SLX4IP, SMAD6, SMARCD2, SMC2, SMC4, SMCHD1, SMIM29, SMPD1, SMTN, SMURF2, SMYD3, SNAP91, SNAPC1, SNRPA, SNX10, SOD2, SORCS2, SOX11, SPAG5, SPC24, SPC25, SPDL1, SPIN4, SPRYD3, SPTBN4, SRCIN1, SRPX2, SRSF1, SRSF2, SRSF3, SRSF7, SSRP1, ST7L, STARD8, STAT1, STC2, STIL, STMN1, STOM, STRIP2, STS, STX12, STXBP1, SUN2, SUSD5, SYNE2, SYNPO, SYNPO2L, SYT11, SYT14, SZT2, TACC3, TAF13, TAPBP, TARBP2, TBC1D2B, TCF19, TEAD4, TENT5A, TESK1, TGFA, TGFBR2, TGM2, THBD, THOC6, THSD1, TICRR, TIMP2, TIPE1, TK1, TLCD2, TLCD4, TLL2, TM4SF1, TM4SF19, TMC6, TMCC1, TMEM127, TMEM151A, TMEM178B, TMEM198, TMEM233, TMEM255B, TMEM63B, TMEM79, TMEM86A, TMEM97, TMOD2, TMPO, TMTC1, TOE1, TOM1L2, TONSL, TOP2A, TOR3A, TP53I3, TP53INP2, TP73, TPD52L1, TPPP, TPPP3, TPRG1L, TPST2, TPX2, TRA2B, TRAIP, TRERF1, TRIM14, TRIM5, TRIM59, TRIM6, TRIM6-TRIM34, TRIP13, TRMU, TRNP1, TROAP, TRPM4, TSC22D2, TSEN15, TSPAN10, TSPAN3, TSPAN9, TSPYL4, TTC9, TTK, TTLL7, TUBA4A, TUBB2A, TUFT1, TUSC1, TWIST1, TXNIP, TYMS, UBA7, UBALD2, UBD, UBE2C, UBE2S, UBE2T, UBR7, UCP2, UGT1A1, UHRF1, ULBP2, ULK1, UPK1B, USP1, USP13, USP37, USP40, USP53, UXS1, VDR, VMP1, VPS53, WDR4, WDR62, WDR76, WEE1, WIPI1, WNT2B, WNT7B, WSB2, WT1, XRCC2, YPEL2, YPEL5, ZBTB12, ZFYVE26, ZGRF1, ZMIZ1, ZNF106, ZNF22, ZNF276, ZNF300, ZNF331, ZNF365, ZNF367, ZNF395, ZNF492, ZNF493, ZNF496, ZNF503, ZNF511, ZNF618, ZNF639, ZNF729, ZNF850, ZNF853, ZSCAN5A, ZWILCH, ZWINT

Column: MOL2-18-866-s001.xlsx-MPM59-Symbol
Genes (1877): A2M, AAK1, AARD, AASS, ABAT, ABCA1, ABCA2, ABCA5, ABCE1, ABCG2, ABHD3, ABHD4, ABHD6, ABI3BP, ABLIM1, ABTB1, ABTB3, ACADS, ACAT2, ACBD6, ACCS, ACD, ACOX1, ACP6, ACSL5, ACSS1, ACTA2, ACTBL2, ACTL6A, ADAM12, ADAM23, ADAMTS1, ADAMTS15, ADAMTS2, ADAMTS3, ADAMTS7, ADAMTSL5, ADCK2, ADCYAP1, ADD2, ADGRD1, ADM, ADM2, ADRA2A, AEN, AHNAK2, AIF1L, AK4, AKAP13, AKR1A1, ALDH1A3, ALDH1B1, ALG10, ALG10B, ALKBH2, ALMS1, ALPK3, ALYREF, AMACR, AMDHD2, AMER1, AMPD3, ANAPC15, ANGPTL4, ANK2, ANKRD10, ANKRD13A, ANKRD29, ANLN, ANP32B, ANP32E, ANTXR1, AP1S3, AP5Z1, APLP1, APOBEC3B, APOL1, AQP11, ARFGEF3, ARHGAP10, ARHGAP11A, ARHGAP11B, ARHGAP18, ARHGAP19, ARHGAP27, ARHGAP31, ARHGDIG, ARHGEF10L, ARHGEF26, ARHGEF3, ARID5A, ARL13B, ARL4A, ARL4C, ARL6IP1, ARL6IP5, ARL6IP6, ARL8B, ARMC9, ARMCX1, ARMCX3, ARMCX4, ARRB1, ARRDC2, ARRDC4, ASAH1, ASF1B, ASPM, ASPNAT, ASTE1, ATAD2, ATAD5, ATG2A, ATOSA, ATOSB, ATP2B4, ATP6AP1, ATP6V0A1, ATP6V0C, ATP6V0D1, ATP6V0E1, ATP6V1A, ATP6V1B2, ATP6V1C1, ATP6V1E1, ATP9A, AURKA, AURKB, AXL, B3GAT3, B3GNT7, B4GALNT3, B4GALT1, B9D1, BAMBI, BARD1, BCAS3, BCKDHA, BCL2L12, BCO2, BDH1, BDKRB1, BDNF, BEAN1, BEND3, BHLHE41, BIK, BIRC5, BLM, BLOC1S3, BMS1, BNIP3, BNIP3L, BOP1, BORCS7, BPGM, BRCA1, BRI3BP, BRIP1, BTG1, BUB1, BUB1B, BUB1B-PAK6, BUB3, BUD13, C1QBP, C1QL1, C1QTNF1, C1QTNF6, C1S, C2CD3, CACNB4, CACNG6, CACNG8, CADM4, CALCOCO1, CAMK2N1, CAMSAP3, CAPS, CARD11, CARS1, CASP8AP2, CAVIN2, CBARP, CBLB, CBX5, CC2D2A, CCBE1, CCDC138, CCDC34, CCDC59, CCDC80, CCDC85A, CCDC86, CCDC92, CCHCR1, CCL2, CCL26, CCL5, CCN1, CCNA2, CCNB1, CCNB1IP1, CCNB2, CCND2, CCNE2, CCNF, CCNG2, CCP110, CCPG1, CCT2, CCT5, CD151, CD274, CD276, CD34, CD59, CD82, CDC20, CDC25A, CDC25C, CDC45, CDC6, CDCA2, CDCA3, CDCA4, CDCA5, CDCA7, CDCA7L, CDCA8, CDK1, CDK18, CDK2, CDKAL1, CDKN2B, CDKN2C, CDKN3, CDT1, CEACAM1, CELF2, CEMP1, CENPA, CENPE, CENPF, CENPH, CENPI, CENPK, CENPL, CENPM, CENPQ, CENPT, CENPU, CENPV, CENPW, CEP120, CEP128, CEP152, CEP192, CEP295NL, CEP43, CEP55, CEP57, CEP70, CEP85, CERCAM, CERS4, CERT1, CETN3, CFB, CGAS, CGN, CGNL1, CHAC1, CHAF1A, CHAF1B, CHCHD4, CHD1, CHEK1, CHI3L1, CHI3L2, CHORDC1, CHST11, CHST15, CHST2, CHTF18, CIP2A, CIT, CKAP2, CKAP2L, CKS1B, CKS2, CLASRP, CLCA2, CLCN4, CLCN5, CLCN7, CLDN1, CLIC5, CLIP2, CLMN, CLN3, CLN5, CLN8, CLSPN, CLU, CMKLR2, CMPK2, CMSS1, CNPPD1, CNRIP1, CNTN3, CNTRL, COL11A1, COL16A1, COL18A1, COL27A1, COL3A1, COL6A1, COL6A2, COL8A1, COMT, COPS3, COPS6, COPZ2, COQ2, CPA4, CPEB1, CPOX, CPQ, CPS1, CRB2, CREBRF, CREG2, CROT, CRY1, CRYBG1, CRYL1, CSDC2, CSRP1, CTDSPL2, CTH, CTNS, CTPS1, CTRL, CTSA, CTSB, CTSC, CTSD, CTSF, CTSO, CWC27, CWF19L1, CXCL1, CXCL2, CXCL8, CYB561D1, CYB5D2, CYB5R1, CYLD, CYP1B1, CYP2S1, CYP2U1, CYP4F11, CYP4F3, CYP4V2, CYRIA, DAGLA, DAPK3, DAPP1, DARS2, DBF4, DBF4B, DCLK1, DCLK2, DCLRE1B, DCLRE1C, DCPS, DDB2, DDIAS, DDR2, DDX11, DDX20, DDX21, DDX46, DDX51, DDX60, DEDD2, DEK, DEPDC1, DEPDC1B, DEPTOR, DHFR, DHODH, DHPS, DHRS3, DHRS7, DHX33, DIAPH3, DKC1, DKK1, DLC1, DLGAP4, DLGAP5, DNA2, DNAH5, DNAJB11, DNAJB2, DNASE1L1, DNASE2, DND1, DNER, DNHD1, DNMT1, DOCK10, DOCK4, DOK1, DOT1L, DPP4, DPP7, DRAM1, DSCC1, DSN1, DTL, DTYMK, DUSP16, DUSP22, DUSP3, DUSP8, DYNC2I2, DYNLT3, DYRK1B, DYSF, E2F1, E2F2, E2F7, E2F8, ECM1, ECT2, EED, EEF1A2, EEF1E1, EEIG1, EEIG2, EFR3B, EIF2AK2, EIF3E, EIF4E, ELF3, ELMO3, ELOVL2, ELOVL6, EME2, EML1, EMP2, ENDOV, ENKD1, ENO2, ENOSF1, ENTREP1, EPB41, EPDR1, EPG5, EPGN, EPHA10, EPHA2, EPHA4, EPHB2, EPHB3, EPPK1, EPSTI1, ERBB3, ERCC6, ERCC6L, ERI1, ERICH5, ERLIN1, ERVFRD-1, ESCO2, ESPL1, ETAA1, EVA1A, EVC, EVI5, EVI5L, EXD2, EXO1, EXOSC2, EXOSC8, EXOSC9, EZH2, F2R, F2RL1, FAAH, FABP5, FADS1, FAM111A, FAM111B, FAM169A, FAM171A1, FAM171B, FAM216A, FAM219A, FAM219B, FAM228B, FAM47E-STBD1, FAM81A, FAM89B, FANCA, FANCB, FANCD2, FANCD2OS, FANCE, FANCG, FANCI, FAP, FARSB, FAT3, FBL, FBLN5, FBN1, FBN2, FBXL15, FBXL16, FBXL2, FBXL20, FBXO10, FBXO32, FBXO5, FEN1, FES, FGF18, FGF2, FGF9, FGFR3, FH, FIGNL1, FLOT1, FLRT2, FLVCR1, FLYWCH1, FN1, FN3K, FOLR3, FOS, FOXL2NB, FOXM1, FOXN3, FOXO4, FRK, FRMD6, FRMD8, FSBP, FSTL1, FUBP1, FUCA1, FUS, FZD1, FZD2, G0S2, G2E3, GAA, GAB1, GABARAP, GABARAPL1, GABBR1, GADD45B, GALNT18, GAMT, GAN, GAS1, GAS2L3, GAS6, GATA2, GATD1, GBA1, GBP4, GCDH, GCH1, GCLC, GCNT3, GEMIN2, GEMIN5, GEN1, GET1, GFRA1, GGT5, GINS1, GINS2, GINS3, GINS4, GJA1, GLA, GLCCI1, GLI2, GLIPR2, GLMP, GM2A, GMIP, GMNN, GMPS, GNAI3, GNAT2, GNL3, GNPDA1, GNPTAB, GNPTG, GNS, GPATCH4, GPC4, GPR137B, GPR155, GPR34, GPRC5C, GPX3, GREB1, GREM1, GRIK2, GRINA, GRK6, GRN, GSDMB, GSN, GSTK1, GSTO1, GTPBP3, GTSE1, GYPC, GYS1, H1-10, H1-3, H1-4, H1-5, H2AC11, H2AC12, H2AC13, H2AC15, H2AC16, H2AC17, H2AC20, H2AC21, H2AC4, H2AC7, H2AC8, H2AJ, H2AX, H2AZ1, H2AZ2, H2BC11, H2BC13, H2BC15, H2BC17, H2BC18, H2BC21, H2BC5, H3C1, H3C10, H3C11, H3C12, H3C13, H3C2, H3C4, H4C1, H4C13, H4C16, H4C2, H4C3, H4C4, H4C5, H4C8, H6PD, HASPIN, HAT1, HAUS1, HAUS4, HAUS5, HAUS7, HAUS8, HBP1, HCFC1R1, HDAC11, HDAC2, HDAC4, HDAC5, HDAC6, HDHD3, HEATR1, HELB, HELLS, HERC5, HERC6, HEXA, HFE, HHIPL1, HINT2, HIP1, HIPK2, HIRIP3, HJURP, HK2, HKDC1, HLA-B, HLA-E, HLTF, HMBS, HMGA1, HMGB1, HMGB2, HMGN2, HMMR, HNRNPA1, HNRNPA3, HNRNPD, HNRNPDL, HNRNPH1, HNRNPH3, HNRNPR, HOXA3, HOXB2, HPS1, HR, HRK, HS1BP3, HS3ST3A1, HSD17B14, HSF4, HSPA4L, HSPB8, HTR2B, HTRA4, HUNK, HYI, HYLS1, ID1, ID2, ID4, IDS, IDUA, IER3, IFI30, IFI44, IFI44L, IFIH1, IFIT1, IFIT2, IFIT3, IFITM1, IFITM10, IFNGR1, IFT46, IFT81, IFT88, IGF2BP2, IGF2R, IGFBP4, IGFBP5, IGFBP6, IGFBP7, IGSF3, IGSF9, IL11RA, IL1A, IL1B, IL20RB, IL32, IL6R, IL7R, ILF2, ILF3, IMPDH2, INCENP, INF2, ING4, INPP5D, INSIG2, INSR, IPO13, IQGAP2, IQGAP3, IRAK1BP1, IRAK2, IRF7, IRGQ, ISG15, ITFG2, ITGA1, ITGA2, ITGA5, ITGA6, ITGB4, ITLN1, ITPKC, JADE1, JAG1, JAG2, JCAD, JMY, JOSD2, JUN, JUP, KCND3, KCNK5, KCNK6, KCNQ5, KCTD13, KCTD15, KCTD7, KDELR3, KDM7A, KDR, KDSR, KIAA0040, KIAA0513, KIAA0930, KIAA1217, KIF11, KIF14, KIF15, KIF16B, KIF18A, KIF18B, KIF1A, KIF20A, KIF20B, KIF22, KIF23, KIF2C, KIF3C, KIF4A, KIFC1, KIR2DL1, KIRREL3, KLF13, KLHL21, KLHL23, KLHL24, KLHL3, KLHL35, KNDC1, KNL1, KNSTRN, KNTC1, KPNA2, KRT4, KRT80, L1CAM, L2HGDH, LACC1, LACTB2, LAMA3, LAMB1, LAMB3, LAMTOR2, LAMTOR3, LBR, LCORL, LCP1, LDAF1, LDLRAP1, LENG8, LGMN, LHFPL2, LHPP, LHX4, LIFR, LIG1, LIMD1, LIMK2, LIN9, LINGO1, LITAF, LMBR1L, LMF1, LMNB1, LMNB2, LMNTD2, LMO4, LOX, LOXL2, LPAR1, LPIN1, LPIN3, LRP1, LRR1, LRRC1, LRRC3, LRRC45, LRRC75A, LRRC8A, LRRC8C, LRRN2, LRRN4CL, LSM2, LSM6, LTB, LTBP1, LTV1, LXN, LYAR, LYST, LZTR1, LZTS3, MAD2L1, MAD2L2, MAFF, MAGOH, MAGOHB, MAK16, MAMDC2, MAMLD1, MAN1A1, MAN1B1, MAN1C1, MAN2B2, MANBA, MAOA, MAP1LC3A, MAP1LC3B, MAP3K20, MAP3K7CL, MAP3K9, MAP7D3, MAPK7, MAPK8IP2, MAPK8IP3, MAPRE3, MARCHF8, MASTL, MAT1A, MATCAP2, MCAM, MCM10, MCM2, MCM3, MCM4, MCM5, MCM6, MCM7, MCM8, MCMBP, MCOLN1, MDC1, MEF2D, MEGF6, MEGF9, MEIS3, MELK, MELTF, MEOX2, METAP1, MFAP3L, MFSD1, MFSD12, MGAT4B, MGAT5, MGME1, MICAL1, MICOS10-NBL1, MIEF2, MIMS1, MIS12, MIS18A, MIS18BP1, MIX23, MKI67, MLLT1, MLXIP, MMP24, MMS22L, MN1, MOAP1, MOSPD1, MPHOSPH9, MPI, MR1, MRGPRF, MRNIP, MROH1, MRPL1, MRPL11, MRPL2, MRPL3, MRPS18B, MRPS27, MRPS9, MRTO4, MSC, MSH2, MSH5, MSH6, MTBP, MTFR2, MTHFD1, MTIF2, MTMR1, MTURN, MUC1, MUTYH, MX1, MX2, MXD4, MXI1, MXRA5, MXRA7, MYBL1, MYBL2, MYH10, MYL7, MYO10, MYO19, MYO1D, MYOF, MZT1, N4BP2, NAA15, NAAA, NAGK, NAGPA, NALCN, NASP, NATD1, NBL1, NCAPD2, NCAPD3, NCAPG, NCAPG2, NCAPH, NCAPH2, NCDN, NCK1, NCKIPSD, NDC1, NDC80, NDE1, NDRG1, NDRG4, NDST2, NDUFAF2, NEB, NEIL3, NEK2, NEK4, NEMP1, NEMP2, NET1, NEU1, NEURL1B, NFE2L1, NFKBID, NGDN, NIPAL2, NIPAL3, NLE1, NLGN1, NLRP1, NMB, NME3, NMNAT1, NMRK1, NOC3L, NOL11, NOL3, NOLC1, NOP53, NOP58, NOTCH1, NPAS2, NPB, NPC1, NPM3, NPR3, NPTXR, NR1D1, NR3C2, NR4A1, NRAS, NRBP2, NRG1, NRM, NSA2, NSD2, NSL1, NSMCE4A, NT5DC4, NTAQ1, NTN4, NUAK1, NUAK2, NUCKS1, NUDCD1, NUDT1, NUDT21, NUDT6, NUF2, NUMBL, NUP107, NUP155, NUP160, NUP210, NUP35, NUP37, NUP54, NUP85, NUP93, NUPR1, NUSAP1, NXPH4, NXT1, OAS1, OAS2, OAS3, OASL, OCIAD2, ODF2, OIP5, OLFML1, OPTN, OR2I1, ORAI3, ORC1, ORC6, ORMDL3, OSBPL1A, OSBPL3, OSBPL8, OSGEP, OSGIN1, OSGIN2, OSTM1, P2RX6, P2RY6, P4HA2, P4HA3, P4HTM, PA2G4, PABIR2, PABPN1, PADI1, PAG1, PAGR1, PAICS, PAM, PANX2, PAQR4, PARP1, PARP2, PARPBP, PASK, PATZ1, PAXX, PBK, PBLD, PBX1, PBXIP1, PCDH1, PCLAF, PCMTD1, PCMTD2, PCNA, PCSK1N, PCSK6, PCYOX1, PCYT2, PDCD2L, PDCD4, PDE10A, PDGFB, PDGFC, PDIA2, PDIA4, PDIK1L, PDZD2, PDZK1IP1, PEDS1, PELI3, PEPD, PERP, PEX26, PFAS, PFKFB2, PFKFB4, PGAM2, PGAP6, PGM2L1, PGPEP1, PHETA1, PHF19, PHGDH, PHLDA1, PIDD1, PIEZO1, PIF1, PIGF, PIGW, PIGZ, PIK3IP1, PIMREG, PINK1, PIP4K2C, PIP5K1C, PITPNM3, PKD1, PKD1L1, PKD1L2, PKD2L2, PKMYT1, PKN3, PKP2, PLA2G15, PLA2G4A, PLA2G4C, PLA2R1, PLAAT4, PLAGL1, PLAT, PLCB1, PLCG2, PLCXD1, PLD3, PLD4, PLEKHA5, PLEKHA6, PLEKHB2, PLEKHG2, PLEKHG5, PLEKHH1, PLEKHH2, PLEKHM1, PLK1, PLK4, PLPP3, PLPPR2, PLSCR1, PLTP, PLXNA3, PM20D2, PMCH, PMEL, PMEPA1, PMF1-BGLAP, PNCK, PNN, PNPLA2, PNPLA7, PNPT1, PNRC1, POC1A, POC5, PODNL1, PODXL, PODXL2, POGLUT3, POLA1, POLA2, POLD1, POLD2, POLD3, POLD4, POLE, POLE2, POLQ, POLR1B, POLR1E, POLR1F, POLR3K, POSTN, PPFIA4, PPIH, PPIL1, PPM1G, PPME1, PPP1CC, PPP1R18, PPP1R3B, PPP1R3C, PPP1R3F, PPP2R2B, PPP2R5B, PPT2, PPWD1, PRAG1, PRC1, PRG4, PRIM1, PRIMPOL, PRKAA2, PRKD1, PRKD3, PRMT1, PRMT3, PRMT6, PRNP, PROS1, PRPF38A, PRPS2, PRR11, PRR15, PRR3, PRR9, PRRG1, PRUNE2, PSAP, PSG4, PSG9, PSIP1, PSKH1, PSMB9, PSMC3IP, PSMG4, PSORS1C1, PSRC1, PTCHD4, PTGER3, PTGIS, PTK6, PTK7, PTMA, PTMS, PTPN1, PTPRQ, PTTG1, PTTG1IP, PUS10, PUS7, PWWP2B, PXDN, PXMP2, PYGL, PZP, QSER1, R3HDM1, RAB11FIP5, RAB22A, RAB27B, RAB3B, RAB3IL1, RAB6B, RAB8B, RAB9A, RABGAP1L, RACGAP1, RAD18, RAD21, RAD51, RAD51AP1, RAD51B, RAD51C, RAD51D, RAD54B, RAD54L, RANBP1, RANBP6, RANGRF, RAP1GAP, RAP1GAP2, RAPGEF5, RARRES1, RAVER1, RBBP8, RBL1, RBM14, RBM43, RBMX, RCAN3, RCC1, RDH13, RECQL4, REEP5, RELL1, RETREG1, RETREG2, RETSAT, RFC2, RFC3, RFC4, RFC5, RFLNA, RFTN1, RFWD3, RGS11, RGS14, RGS3, RHBDD3, RHNO1, RHOQ, RHPN2, RIDA, RIGI, RIMKLA, RIMKLB, RIMS4, RIOK1, RIPOR3, RIT1, RMI1, RNASEH2A, RNF125, RNF138, RNF14, RNF141, RNF170, RNF187, RNF214, RNF26, RNF39, RNFT1, RNFT2, ROR1, RORA, RPA3, RPF1, RPL18A, RPL21, RPL22L1, RPL32, RPL36A, RPL39L, RPS27, RPSA, RPSA2, RRAD, RRAGC, RRAGD, RRM1, RRM2, RRP1B, RRP9, RRS1, RSAD2, RSBN1L, RSPO1, RSPO3, RTEL1, RTL5, RTL8C, RTN2, RTN4, RTTN, S100A13, S100A9, SAA2, SAA2-SAA4, SAAL1, SACK1D, SAMD11, SAMD4A, SAMHD1, SAPCD2, SASS6, SAT1, SAT2, SATB2, SBSPON, SCD, SCHIP1, SCLT1, SCPEP1, SCUBE1, SDC1, SDC4, SDCBP, SDK2, SEH1L, SELENOM, SEMA5A, SEMA7A, SENP1, SEPHS1, SERINC2, SERINC4, SERINC5, SERPINB10, SERPINB2, SERPINB6, SERPINE1, SERPINE2, SERPING1, SERPINI1, SERTAD4, SESN2, SETD7, SF3A2, SF3A3, SFMBT2, SFPQ, SFRP4, SGK3, SGMS2, SGO1, SGO2, SGPP2, SH2D5, SH3BGRL, SH3PXD2B, SH3YL1, SHC2, SHCBP1, SHISA4, SHISAL1, SHMT1, SIM2, SIN3B, SINHCAF, SIVA1, SIX4, SKA1, SKA2, SKA3, SKP2, SLAMF7, SLC12A8, SLC15A4, SLC16A13, SLC16A2, SLC16A4, SLC16A7, SLC17A5, SLC1A1, SLC1A3, SLC1A7, SLC22A23, SLC23A3, SLC25A5, SLC27A1, SLC27A6, SLC29A1, SLC29A3, SLC2A12, SLC2A5, SLC2A6, SLC30A4, SLC31A1, SLC31A2, SLC35B3, SLC35E3, SLC35F2, SLC35F6, SLC36A1, SLC37A1, SLC37A3, SLC38A7, SLC39A11, SLC39A13, SLC40A1, SLC41A2, SLC43A2, SLC43A3, SLC49A4, SLC4A11, SLC61A1, SLC66A1, SLC66A3, SLC67A1, SLC6A3, SLC6A6, SLC6A8, SLC7A2, SLC7A7, SLCO2B1, SLCO4A1, SLF1, SLFN11, SLFN13, SLFN5, SMAD6, SMC1A, SMC2, SMC3, SMC4, SMC5, SMC6, SMCHD1, SMCR8, SMIM14, SMIM29, SMPD1, SMPD3, SMPDL3A, SMTN, SMYD3, SNRNP40, SNRPA, SNRPD1, SNRPF, SNRPG, SNX10, SNX21, SNX29, SNX3, SNX30, SNX33, SNX5, SOD2, SORCS2, SPAG4, SPAG5, SPARC, SPATA13, SPC24, SPC25, SPHK1, SPIN4, SPINT2, SPNS1, SPOCK2, SPON1, SPP1, SPR, SPRY1, SPSB1, SPTBN2, SPTBN4, SQSTM1, SRPX2, SRRM1, SRRT, SRSF2, SRSF3, SRSF4, SSBP2, SSRP1, ST6GAL1, ST6GALNAC5, STARD5, STBD1, STC2, STIL, STK38L, STMN1, STMN3, STRIP2, STS, STX12, STX3, STXBP6, SUPT16H, SUV39H1, SUV39H2, SUZ12, SYDE2, SYNPO, SYNPO2, TAB3, TACC1, TACC3, TADA2A, TAF1A, TAF3, TANC2, TANGO2, TARBP2, TAS1R3, TASOR2, TBC1D10A, TBC1D2B, TBC1D8B, TBPL1, TCEA1, TCERG1, TCF19, TCIRG1, TCOF1, TCP11L2, TCTA, TDRP, TEAD4, TELO2, TENM4, TENT5C, TES, TFAP2C, TFAP4, TFPI, TGFA, TGFB1I1, TGFB3, TGFBR2, THAP12, THBS1, THG1L, THNSL2, THOC6, THOP1, TICRR, TIMELESS, TIMM21, TIMM9, TIMP1, TIMP2, TIPE1, TIPIN, TK1, TK2, TLCD2, TM4SF1, TMA16, TMBIM1, TMC3, TMEM102, TMEM127, TMEM134, TMEM150A, TMEM151A, TMEM167B, TMEM178B, TMEM187, TMEM198, TMEM201, TMEM217, TMEM219, TMEM236, TMEM255A, TMEM265, TMEM44, TMEM45A, TMEM47, TMEM63B, TMEM74B, TMEM79, TMEM97, TMOD2, TMPO, TNS1, TNXB, TOE1, TOLLIP, TOP2A, TOPBP1, TOR3A, TP53I13, TP53I3, TP53INP1, TP53INP2, TPCN1, TPP1, TPRG1L, TPST2, TPX2, TRA2B, TRADD, TRAFD1, TRAIP, TREX2, TRIM28, TRIM5, TRIP13, TROAP, TRPM4, TSEN15, TSKU, TSLIG3B, TSNARE1, TSNAXIP1, TSPAN13, TSPAN18, TSPAN5, TSPAN6, TSPYL4, TST, TTC19, TTC27, TTC39B, TTC9, TTF2, TTI2, TTK, TTLL7, TUBA1A, TUBA1B, TUBB3, TUBG1, TUBGCP3, TWIST2, TWNK, TYMS, UAP1L1, UBD, UBE2C, UBE2H, UBE2S, UBE2T, UBL3, UBR7, UCP2, UGT1A1, UGT1A10, UGT1A3, UGT1A4, UGT1A5, UGT1A6, UGT1A7, UGT1A8, UGT1A9, UHRF1, ULK1, UPK3B, UPP1, URB2, USP1, USP13, USP18, USP21, USP37, USP49, USP53, UTP14A, UTP20, UTP23, VAMP8, VARS1, VAT1, VCAM1, VCPIP1, VDR, VEGFA, VLDLR, VPS18, VPS41, VPS72, VRK1, VSTM2L, WASHC5, WBP2, WDHD1, WDR4, WDR45, WDR5, WDR62, WDR76, WDR81, WIPF3, WNT2B, WNT5A, WNT9A, WRAP53, XAF1, XRCC1, XRCC2, YEATS4, YIPF3, YPEL2, YPEL5, ZBTB18, ZDHHC1, ZDHHC9, ZEB2, ZER1, ZFP1, ZFR2, ZFYVE1, ZKSCAN2, ZMYM3, ZMYND11, ZNF100, ZNF107, ZNF18, ZNF185, ZNF300, ZNF367, ZNF426, ZNF462, ZNF469, ZNF470, ZNF496, ZNF506, ZNF507, ZNF511, ZNF530, ZNF570, ZNF618, ZNF629, ZNF724, ZNF804A, ZNF853, ZNF862, ZSCAN12, ZWILCH, ZWINT
